Source: Rummagene, which extracts columns of genes from supplementary tables. Genes are given as human symbols even where the study used another organism, and not in the table's order.

Genes (38): ACSF2, ADTRP, ATAD5, C6, CALM2, CALR, CASR, CCNA2, CD74, CDK13, CHMP6, CHRFAM7A, DNLZ, IFITM1, IQCB1, LDB1, LOXL3, MARCO, NETO1, OGT, PRKRA, RUVBL1, SIX3, SMO, SORL1, SOX9, SREBF1, SRY, TH, TLE4, TLR4, TRIM25, TRIM46, TWIST1, TYROBP, UBA52, USP11, XPO1
Column: bt-30-1-98-supple2.xlsx-GO_BP-Unnamed_1480

Genes (39): ABCC10, BCL10, BRCA2, CASTOR2, CBX2, CEP135, CILP, DYNC2H1, FOSL1, HAVCR2, KLF7, KLHL22, NANOG, NOP14, NR2E1, NR4A3, PER2, RASSF2, RNASET2, SKI, SNCA, SOS1, SOX10, SREBF2, TARS2, TCL1A, THBS1, TLN1, TNFSF4, TRADD, TRIM5, TULP1, TWIST1, UBA52, UBB, USP9X, XRCC2, ZGPAT, ZNF148
Column: bt-30-1-98-supple2.xlsx-GO_BP-Unnamed_1481

Genes (40): ABCB11, ADTRP, AQP10, BCLAF1, BMP2, BNIP3, BRDT, C1QA, CAMK2A, CAPN2, CCNC, CCNP, CCR2, CDK13, EED, FBH1, HAVCR2, HSD3B7, PCGF1, RAPGEF2, RUNX1, SLC25A28, SOX2, SP100, SRCIN1, SRF, TLR4, TNFSF4, TSPO, TTBK1, TULP2, TXN, UBB, UBC, VEZF1, XRCC3, ZCCHC3, ZDHHC14, ZNF703, ZPR1
Column: bt-30-1-98-supple2.xlsx-GO_BP-Unnamed_1482

Genes (39): AFAP1L2, AP3B1, ARHGAP39, CAPN1, CAPN3, CCR2, CLDN5, CROCC, EIF2B4, ESRP2, FOXH1, FOXL2, IPO4, ITPKC, KLHL22, LRP11, MATR3, NCOA1, NDRG4, PLPP3, RGS5, RIPK1, RTCA, SFTPA2, SLC25A21, SOAT1, SOX9, SRY, TIA1, TRIM26, TSPAN4, TULP3, TXNDC5, UBA52, UBC, UBE2B, YWHAE, ZC3H12A, ZSCAN10
Column: bt-30-1-98-supple2.xlsx-GO_BP-Unnamed_1483

Genes (38): ANKRD13C, BRCA2, C1QBP, CADPS, CAPN3, CAPNS1, CRADD, CUBN, EIF2B3, FBH1, FCN3, FGF23, FUZ, IL38, LAMTOR3, NR4A3, NUP58, PHOX2B, PPP1R15B, RIMS2, RNASET2, SOD1, SPI1, SPINK1, STAR, TNF, TNFRSF4, TRAPPC10, TRPA1, TXK, TXN, UBB, UBE2B, UBE2D1, VPS37B, WNK1, YWHAG, ZNF175
Column: bt-30-1-98-supple2.xlsx-GO_BP-Unnamed_1484

Genes (39): ATOH8, ATP6V0E1, BMP4, BRDT, CEP57, CFAP43, DYSF, EIF2B2, FLAD1, FUBP3, ITM2C, NPFF, OASL, PIK3R3, PPP1R9B, PRR7, RB1CC1, RERG, RGPD6, RITA1, SCIN, SOCS1, SOD2, SPTA1, SRC, STAT1, TBC1D17, TK1, TMOD1, TNFRSF1A, TNFSF10, TXN, TYROBP, UBC, UBE2I, USP9Y, ZNF16, ZNF703, ZP3
Column: bt-30-1-98-supple2.xlsx-GO_BP-Unnamed_1485

Genes (38): ADAM9, BRCA1, BTRC, C1QC, CALM3, CAMK2D, CGNL1, CTC1, DYNLL1, EIF2B5, HSD3B7, LMAN1L, PCGF2, PICALM, PIK3R3, PNPLA3, PSRC1, RGPD2, SHISA7, SLC3A2, SOS1, SPATA2, SPTAN1, SRSF9, STAT3, TK2, TMSB4X, TP63, TRIM5, TRRAP, TSLP, UBE2B, UBE2L3, UBE2N, UBE2V2, ULK2, ZNF587, ZYX
Column: bt-30-1-98-supple2.xlsx-GO_BP-Unnamed_1486

Genes (40): BRAF, DOCK8, H1-10, HAP1, IFT74, IRS2, ITGA8, JRK, LRP8, MTMR2, PDGFD, PDHX, PIAS1, PICALM, PNPT1, PPM1D, RGS8, SEMA3E, SEMA7A, SHISA9, SLC25A31, SOX4, SPTB, STAR, STAT4, TBC1D3, TLR1, TNF, TNFRSF14, TNR, UBASH3B, UBE2I, UBE2N, UBE2V1, UCN, ZBTB17, ZEB2, ZFAND1, ZFP91, ZSWIM4
Column: bt-30-1-98-supple2.xlsx-GO_BP-Unnamed_1487

Genes (40): ADTRP, AJUBA, BMP5, BOK, CAST, CAV1, CBFB, CBL, CCP110, CPNE1, DBF4B, F2RL3, GALP, GEMIN7, HMGA2, IL1R2, LRIG2, NUAK2, PAQR8, RIPK2, RITA1, RNF112, RNMT, RTBDN, SLC19A3, SPTBN1, SRCIN1, SRPK2, STAT1, STAT5B, TBC1D3H, TLR3, TNFAIP1, TP73, UBE2D3, UBE2N, UBE2V1, UCN, UCP1, WASL
Column: bt-30-1-98-supple2.xlsx-GO_BP-Unnamed_1488

Genes (40): ACAD10, ACTN4, AXIN1, BRCA2, COL18A1, CXCR4, DYNLL1, FADD, FUZ, GDF5, GRTP1, HAVCR2, HERC1, IFT140, KMO, LACRT, MAEL, MICALL1, PSMD6, RNGTT, SHISA7, SLC4A9, SOX9, SPTBN2, SRGAP2C, STAT3, STAT6, TLR4, TNFAIP3, TNFSF11, TPH1, UBE2G2, UBE2V1, UBE3A, UCP2, VAMP8, VAV1, WNT3A, YBX3, ZNF207
Column: bt-30-1-98-supple2.xlsx-GO_BP-Unnamed_1489

Genes (38): AJUBA, ALX1, BAP1, CAPN2, CAV1, CCNE1, ELL3, FBH1, FGF23, KCNH7, MICALL2, NEK4, PABPN1, PHOX2B, PTP4A1, RGS8, RIPK1, RIPOR2, RUNX1, SCG2, SLC25A18, SLC8A1, SP3, SRC, SST, STAT4, STX11, TMSB4X, TNFRSF18, TNFRSF1A, TNKS, TRAF6, TRIL, TYROBP, UBE2L3, UCHL1, UFD1, VCP
Column: bt-30-1-98-supple2.xlsx-GO_BP-Unnamed_1490

Genes (39): AARSD1, ACTN4, CASP1, CAV2, CBLN1, CLMN, ENC1, EVI5, HDAC4, IRS2, KCNK16, LGR5, MAP4K3, MAPKAPK3, NKD1, PABPC4, PDGFD, PJA2, RAB29, RBM10, RPS6KA4, SKAP1, SLC25A14, SLC9A1, SP100, SRMS, SSTR3, STAT5B, SUMO1, SUPT4H1, TCL1A, TNF, TNFRSF11A, TNNT2, TRIO, U2AF1, UCN, UNG, VEGFA
Column: bt-30-1-98-supple2.xlsx-GO_BP-Unnamed_1491

Genes (40): BMP7, BRAF, BTG2, CAPN3, CLIC3, COLEC11, HAT1, HYAL2, INO80B, LHX4, LZTS3, NKD2, NPL, NPRL3, NR1H2, PIAS1, POM121, PPP1R15B, RIOK3, RUNX3, SPI1, STAT6, STC2, SUPT5H, SYT15, TET1, TNFRSF10B, TNFRSF1A, TP53, TRPC5, TTC21B, UBA52, UCN, UFD1, USP4, VAMP8, VIP, WASF1, WNT5B, ZFP36L1
Column: bt-30-1-98-supple2.xlsx-GO_BP-Unnamed_1492

Genes (40): ACVR1, AKR1C3, ALKBH1, ALMS1, APH1B, BPGM, CALR, CAMK2A, CBFB, CDK5R2, CUEDC2, DGAT1, FIZ1, GALP, GEMIN6, KIAA0586, MAPKAPK5, NEK4, NUAK1, PDCD1LG2, PICALM, PKD2L1, SLC12A2, SLC25A2, SLC25A32, SRPK1, STAR, STX11, SUPT6H, TNFRSF10A, TP53BP1, TPH1, TRPC6, UBB, UCP2, USF1, UVRAG, VAV1, VSNL1, YBX3
Column: bt-30-1-98-supple2.xlsx-GO_BP-Unnamed_1493

Genes (39): ACOX2, ACTN1, ATP6V1E2, CASP2, CAV1, CBLN1, CBX4, CCNH, CCNK, CD276, FGF19, MASTL, MTSS1, NCOA1, NDEL1, NR1H2, RNF26, RRP36, SCRT2, SLC16A1, SLC4A11, SLC7A5, SOCS1, SPP1, SRPK2, STAT1, SUPT4H1, TBXT, TP73, TPR, TRPS1, TUBA1A, UBC, VAV2, VCP, VDR, VTN, WASL, ZDHHC11
Column: bt-30-1-98-supple2.xlsx-GO_BP-Unnamed_1494

Genes (39): ABCC3, BARX2, BMPR1A, CAMK2A, CAST, CKAP5, DHX58, FGF18, FOSL1, LAMTOR3, MCU, MED30, NR1H4, PDE5A, PLA2G6, PRR5L, SGPP1, SLBP, SNX4, SPTA1, SSTR4, STAT3, STK16, SUPT5H, TAF1, THOC5, TMUB1, TRAF1, TRAF6, TRIM8, TSC1, UBASH3B, UBE2D1, UTRN, VDAC2, VEGFA, WNT1, WNT3A, ZPR1
Column: bt-30-1-98-supple2.xlsx-GO_BP-Unnamed_1495

Genes (37): AJUBA, AUNIP, AXIN2, BMPR1B, BUD31, CAV1, CAV2, CCNT1, CDADC1, CDT1, CUL5, IQGAP1, IRS2, IST1, NAV3, NUP153, NUP85, PLA2G10, RND2, SLC7A7, SNX3, SNX4, SOCS1, SOX7, SRC, STAT5B, SUPT6H, TAF2, TNIP2, TRAF2, TTPA, UBE2D2, VEGFA, VEGFB, WNT3, ZFHX2, ZFP36L1
Column: bt-30-1-98-supple2.xlsx-GO_BP-Unnamed_1496

Genes (38): ACSBG2, BCL2L12, C5AR1, CASK, CAV3, CCT3, CGGBP1, DOCK8, DYNLL1, EZR, FZD1, MAP6D1, MIS12, MYOM1, NAV1, NDEL1, NDFIP1, NR1D2, NRP1, OR2H2, PPP1R16A, PRP4K, SFI1, SLC25A11, SLC7A6, SLIT1, SRI, STAT2, STK3, SYK, TAF4, TNFSF10, TSC1, UBE2D3, VAMP8, VEGFC, WNT5A, ZNF835
Column: bt-30-1-98-supple2.xlsx-GO_BP-Unnamed_1497

Genes (39): ADAM9, AIP, CAMK2B, CASP3, CAV2, CFLAR, COL18A1, CUL7, ENDOU, EZR, FZD9, IRS2, ISCA1, MAGT1, MARCO, MED25, MUC5B, NAV2, NOX5, NUP37, PIK3R3, RUNX2, SLC13A2, SLIT3, SREBF2, STAT3, STK4, SYNDIG1, TAF4B, TBXT, THOC1, TNFSF9, TRPM2, TWIST1, UBE2G2, UNK, VIL1, VRK2, WNT7A
Column: bt-30-1-98-supple2.xlsx-GO_BP-Unnamed_1498

Genes (39): AMN, AURKA, BMPR2, CASP1, CASP4, CAV3, CBL, CCNB1, CCNT2, CDK1, CIPC, DENND1C, DTNBP1, EZR, GXYLT2, HDAC3, IKBKG, KMT2D, LHX4, NCOA3, PLA2G7, RAB11A, RGN, RUNX1, SACK1D, SNX4, SRF, TADA2A, TAF7, TNFRSF14, TNFSF4, TRPS1, UBE2L3, VIP, VLDLR, WFS1, WNT7B, ZFP36L2, ZNF655
Column: bt-30-1-98-supple2.xlsx-GO_BP-Unnamed_1499

Genes (38): APH1B, BECN1, BEST1, BMERB1, BRCA2, CAPN3, CCR2, CYBC1, DOCK8, ELP1, FCN3, GGTLC3, HMGA2, KLF5, KSR1, MLIP, MTMR6, NABP2, NEK4, NRIP2, PLPP1, RAB11A, RIPK1, RUNX2, SFXN3, SLC10A7, SNAI2, SNAP23, STK11, SUMO1, TAF1, TSC1, VIP, VRK2, WLS, WNT10B, WNT5A, ZEB2
Column: bt-30-1-98-supple2.xlsx-GO_BP-Unnamed_1500

Genes (39): ATP6V0D1, BTRC, CALR, CASP2, CCK, DGKZ, DSCC1, HYAL2, IFT56, ITCH, KALRN, MADCAM1, NAPA, PHACTR4, PIAS2, PICALM, PLEKHM1, PRAMEF14, PUDP, RGS20, RIPK2, SCRT2, SLC41A2, SSTR5, STC2, STK3, STX4, TAF2, TAF9, TNFSF14, TRPV1, TSPY1, TUFM, UFD1, ULBP3, VLDLR, VTN, WNT11, WNT7A
Column: bt-30-1-98-supple2.xlsx-GO_BP-Unnamed_1501

Genes (38): ADAMTS12, ASH2L, AXIN1, CDK5R1, DDRGK1, GAB2, HAP1, LOC102724197, LONP2, MBD3L1, MOSMO, MUL1, NPFF, PGAP1, PHF23, PNPLA4, PNPT1, PPIL4, RASSF5, SLC16A6, SNAP23, STK4, STXBP1, TAF4, TAL1, TCL1A, TNFRSF11A, TNFSF13, TOMM40L, TP63, TRPV1, TSPYL1, UGT8, VSNL1, WARS1, WNT7B, WNT9A, ZFP36L1
Column: bt-30-1-98-supple2.xlsx-GO_BP-Unnamed_1502

Genes (39): ARPC5L, AURKA, BAG6, BHLHE40, BTBD6, CALCA, CALM1, CAMK1, CASP5, CDC123, EIF3CL, FZD1, KIAA0319, LBH, LDB2, LRRC8C, MYRF, NAPA, RIPK1, SCEL, SKAP1, SLC16A5, SMO, SOX7, STAR, SUPV3L1, TAF4B, TARBP2, TKTL1, TNFSF9, TP63, TSR2, TTN, TYROBP, USP4, VTN, WFS1, WNT11, XBP1
Column: bt-30-1-98-supple2.xlsx-GO_BP-Unnamed_1503

Genes (39): ARL14, ATP13A4, BCL2L12, BTC, C1GALT1C1L, CCNH, CDKL5, DYSF, FBXL15, FGF18, FRMD7, FZD4, IL33, LRIG2, MED25, NSD2, PIAS1, PTCH2, RUNX3, SIGLEC5, SLC16A4, SLIRP, SNAI1, SPHK1, STAT1, TAF7, TBX1, TIPE2, TNFRSF14, TNFSF10, TRIM5, TSPY3, UBE2V2, UQCRC2, USP26, WFS1, WNT1, WRN, XDH
Column: bt-30-1-98-supple2.xlsx-GO_BP-Unnamed_1504

Genes (38): ACOX2, ADAM15, ADAM17, AKR1C3, BRCC3, BRSK2, CASP3, CAV1, CCNB3, CHRD, CNTN2, CTU1, FGF17, FZD8, GDF5, KLF5, MAGI2, MCPH1, MKKS, NR1H2, RIPK2, SLC16A3, SNCA, SQSTM1, STAT3, STK10, SYT3, TBC1D10A, TBX19, TNFRSF11A, TRIM46, TUBG1, TYMS, VCL, WNT1, WNT5A, XBP1, YWHAB
Column: bt-30-1-98-supple2.xlsx-GO_BP-Unnamed_1505

Genes (37): ACOX3, ACTN2, ADAM9, CAPN1, CASP1, CASP4, CCNT1, CHRD, CREB3L1, CRPPA, DNAJC30, EIF2B5, FADD, FGF16, FSCN1, FSD1, KHSRP, LMO4, NLRX1, NR4A3, PRSS27, SLC39A13, SOCS1, STAT5B, STK11, TAF6, TAF9, TBL1X, TSPY4, UNC5A, USH2A, USP9X, VCP, WNT2, WNT7A, XDH, YWHAE
Column: bt-30-1-98-supple2.xlsx-GO_BP-Unnamed_1506

Genes (38): ACVR1B, APH1B, AURKC, CARS1, CCNB1, CREG1, DDX39B, DOCK7, EIF3A, EPX, GSDMD, INHBE, KCTD10, LIN7A, NCOA1, P2RX6, PLPPR4, RBM10, RIOK3, RIPK2, RPL14, RUNX2, SEMA5A, STAT6, TAF11, TAF9, TBP, THOC7, TMEM175, TSPY8, TYROBP, VDR, VIL1, WNT3, WNT7B, XBP1, YWHAG, ZAP70
Column: bt-30-1-98-supple2.xlsx-GO_BP-Unnamed_1507

Genes (39): ARHGAP24, BCL10, CAPNS1, CASP6, CBL, DYSF, EIF3CL, ELOVL3, ERI1, EZR, FADD, FIG4, HMGN5, HVCN1, IFT20, ITCH, KCNQ4, KNDC1, LAMTOR3, LIN7A, MTA1, NRP1, PTTG1IP, RUNX1, SETD6, SLC66A2, SOD2, STAU1, STYX, TAF10, TAF12, TBX5, TNFRSF18, UBA52, VEGFA, WNT11, WNT5A, XPO1, YWHAH
Column: bt-30-1-98-supple2.xlsx-GO_BP-Unnamed_1508

Genes (39): ADPGK, CASQ1, CBFB, CBLB, CCND2, CNOT12, DYSF, EPPK1, HIRA, IL18RAP, IMMP2L, IQGAP1, MAP3K7, NOX5, PDLIM1, PRMT9, RELL1, RGS9, RUNX1T1, SESTD1, SORD, SOX7, SPAG9, STC1, SULT1A3, SYNGAP1, TAL1, TBX6, TFAP2D, TNIP3, UBE2G2, VEGFC, WASHC5, WNT5A, WNT6, WNT9B, YES1, YWHAZ, ZC3H12A
Column: bt-30-1-98-supple2.xlsx-GO_BP-Unnamed_1509

Genes (38): AXIN2, BST1, CASP3, CASP5, CASP7, CCN6, CD84, CDC20, CDK5R2, CNOT9, COXFA4L3, DOK2, HAUS3, IFT74, IL36R, PEA15, RNF185, SART1, SCRT1, SOCS1, SORL1, STIM1, TARBP2, TBX1, TCEA2, TNFRSF11A, TP63, TRIM25, TSLP, UCK1, UCN, VHL, WNT11, WNT7A, XDH, YWHAB, ZAP70, ZC3H12A
Column: bt-30-1-98-supple2.xlsx-GO_BP-Unnamed_1510

Genes (38): ACTN2, ALPK1, ARHGAP44, ARTN, BAP1, BTRC, CA2, CASQ2, CBFA2T3, CBLN1, CCN5, ELOC, GET1, IL18R1, IRS2, MAP3K12, MAPKAPK5, MYO19, NME5, NUDT12, PAGR1, PARP9, PLVAP, SLC6A5, SOCS2, SOS1, STK11, TBX1, TBX3, TMPRSS13, UBA52, UGCG, USP14, VIM, WNT7B, XCL2, XRCC1, YWHAE
Column: bt-30-1-98-supple2.xlsx-GO_BP-Unnamed_1511

Genes (38): BTC, CA7, CASP6, CBL, CCN4, CCND3, CD84, CDC42, CDC7, CDK10, CEP290, CXCR4, DUOXA1, DYRK1B, EIF4EBP3, GGH, HNF1B, HYAL2, JPH4, OR2A4, PRPF4, SCUBE1, SESN2, SLC28A2, SOX1, SPOP, STX4, TCF4, TEX101, TRAPPC9, TRIM24, UBB, UGDH, VLDLR, WNT10B, WRN, XRCC5, YWHAG
Column: bt-30-1-98-supple2.xlsx-GO_BP-Unnamed_1512

Genes (38): ADGRV1, BECN1, CASP4, CCK, CCKAR, CD3D, CDC73, CDH1, FZD5, FZD7, IL18RAP, IL33, KAT2B, LONP2, MADD, PRPF3, RELL1, RUNX3, SLC12A8, SLC28A1, SOX9, SPG11, STK40, STXBP3, SYK, TBL1X, TBX3, TEKT1, TNK1, TRPV1, UBC, UGT8, ULBP2, USP13, WNT11, XPA, YES1, YWHAH
Column: bt-30-1-98-supple2.xlsx-GO_BP-Unnamed_1513

Genes (37): ABCC8, ADAM17, AKR1C3, BRPF1, CASP5, CASP8, CASR, CAV1, CBFA2T2, CCKAR, CEP97, CHURC1, COX7A2L, FZD9, HNF1A, HYAL2, IQGAP1, LDB1, NME5, NUP214, PARP9, PLA2G6, RRP9, SOX10, SUMO1, TBP, TCF7, TRADD, TRIM25, UCK2, ULBP1, WNT1, WNT2B, WNT3A, XPO1, YWHAB, YWHAZ
Column: bt-30-1-98-supple2.xlsx-GO_BP-Unnamed_1514

Genes (36): APLN, ARHGEF2, BCO2, CAV2, CBFB, CCNJL, CD99L2, FOSL1, H2AC6, HNF1B, LDLRAD4, MAPKAPK3, NEURL1, OBSCN, PLA2G12B, PNPT1, RPS6KA4, SMDT1, SOCS2, SP1, STAM, SYK, TAF1, TBC1D10A, TBX5, TCF7L2, UBTF, UMPS, URI1, USP44, VNN1, WNT3, WT1, XRCC5, ZIC1, ZNF205
Column: bt-30-1-98-supple2.xlsx-GO_BP-Unnamed_1515

Genes (36): BTG1, C9, CA2, CACNA1D, CAV3, DST, DUSP26, EIF2B4, EXO1, GGH, GRPEL1, H2AC4, JAM3, NDFIP1, PER2, PIP5K1A, PLA2G10, PLXNA4, RIPK1, RNASEH2B, SLC60A2, SLC9A7, SRPX, TAC1, TAF7, TBX6, TCF3, TNFSF18, TTC5, UPP1, URI1, USP42, WNT5A, XBP1, YWHAB, YWHAE
Column: bt-30-1-98-supple2.xlsx-GO_BP-Unnamed_1516

Genes (35): ACVR1, ADAM17, ANKRD27, APOL3, BTK, CA7, CARD14, CD3E, CFLAR, CHMP6, COX4I2, EED, EIF2B3, EPPK1, FERMT3, HTR3B, MAP3K12, MAP3K7, NCOA4, PLEKHN1, SLC25A11, SP100, SYNJ1, TCEA2, TNFSF10, TNFSF11, UGDH, UROD, WNT7A, XRCC2, YWHAE, YWHAG, ZBED1, ZNF830, ZNRF3
Column: bt-30-1-98-supple2.xlsx-GO_BP-Unnamed_1517

Genes (34): ABRAXAS1, ADAM9, ARHGEF7, CACNB2, CASP8, CCKBR, CREG1, DNAJC5, EIF2B2, ELOC, KAT2B, LACRT, MAPKAP1, MCPH1, NEXN, PCBD2, PLEKHA8, PLPP3, PTTG1IP, RASSF5, ROPN1L, SLC24A1, SPARC, TACR1, TAL1, TCP1, TNFRSF14, UROS, USP4, WNT7B, XRCC5, YWHAG, ZBP1, ZNF300
Column: bt-30-1-98-supple2.xlsx-GO_BP-Unnamed_1518

Genes (37): ACAD11, ACVR2A, ANTXR1, ARHGEF7, BOC, BUB1, CACNA1A, CACNB3, CDK5R1, COLEC12, CRACR2A, DHX58, EIF2B5, FADD, LAMTOR3, MAP3K14, MIXL1, MRPL49, NR1H2, RELL1, RIPK2, SCAF11, SLC16A7, SOX7, SPN, SQSTM1, SYDE2, TAL1, TARBP2, TCF4, TOP6BL, TRIM24, UBXN6, USP42, WNT10B, YWHAH, ZAP70
Column: bt-30-1-98-supple2.xlsx-GO_BP-Unnamed_1519

Genes (37): ALDH1A2, ARID5B, BCL10, CACNA1B, CALM3, CASP3, CASP9, CD4, CRIPTO, CXCR4, FAR1, GPR68, KCNAB3, MAP3K12, MAP3K13, MINDY4, MTMR2, ORAI1, PIP5K1A, RGS9, RIOK3, SAP30, SOCS1, SOCS3, SPOCK1, SUV39H2, TBX1, TBX3, TBXA2R, TCF7L2, TNIP2, UQCRB, VARS1, VNN1, WNT9A, YWHAZ, ZNF16
Column: bt-30-1-98-supple2.xlsx-GO_BP-Unnamed_1520

Genes (37): ACTC1, ACTN2, ANTXR1, BMP15, BTK, CA2, CACNA1C, CACNA1G, CAMK4, CFLAR, CPNE3, DUSP16, E2F8, FCAMR, FZD5, HIP1R, HNF1A, ITCH, LRP8, MFSD2A, PDE5A, PLEKHF1, RAB29, RGS11, SLC33A1, SPHK1, SPTA1, TRAF7, TXNDC2, USP48, UVRAG, VCP, WNT9B, YTHDC1, ZEB1, ZFP36, ZNF804A
Column: bt-30-1-98-supple2.xlsx-GO_BP-Unnamed_1521

Genes (37): AAAS, ALKBH8, AP3D1, ARHGEF2, BSN, BUB1, CASP9, CCNT1, CFHR5, CPNE1, CXCR4, DDX18, DYNLL1, ELMOD3, FGF18, FZD3, HDAC3, HNF1B, MAD1L1, MAPKAPK3, MRI1, MTDH, NELFE, PRDX2, PTTG1IP, RGS9, RHBDD1, SLC25A51, SLC7A3, SOX14, SPTAN1, TCF12, VASP, VEGFB, XBP1, ZBTB16, ZNF205
Column: bt-30-1-98-supple2.xlsx-GO_BP-Unnamed_1522

Genes (37): ACTN4, ALKBH7, AP1M1, ARID5B, BIRC7, BTRC, CACNA1D, CAMK2A, CARD14, CASP9, CDCA7, CDK5R1, CRIPTO, DCLK1, DDX21, DLK1, EIF2B4, FBXO31, FGF17, FZD5, IRS2, MBD2, MTA2, NOA1, RHBDD1, RNF112, SLC35B4, SPAG9, SPTB, TCF15, TCF3, TMBIM6, VBP1, VIM, XDH, XPR1, ZIC1
Column: bt-30-1-98-supple2.xlsx-GO_BP-Unnamed_1523

Genes (36): BAIAP3, BRIP1, BTBD10, BUB1B, CACNA1E, CACNA1I, COQ5, DHX58, EHMT1, EIF2B3, EIF3A, EPM2A, FDXACB1, FGF16, H3C7, IFT88, LGI1, LTBP4, MAPKAPK3, NOLC1, NR1I2, POMK, PRDX2, SPTBN1, TBC1D3F, TCF20, TCF7L2, TNFRSF10B, TRIM11, UBASH3B, VCP, WARS1, XK, ZBTB16, ZNF622, ZP3
Column: bt-30-1-98-supple2.xlsx-GO_BP-Unnamed_1524

Genes (38): BTRC, CACNA1H, CACNA2D2, CAMK2B, CAPNS2, CBL, CCNT2, CCPG1, DRC9, DUSP26, EIF2B2, EIF4H, EPS8L3, EVI5, ING5, INTS4, IQGAP1, KDM8, LDB1, LRP8, NR0B2, PABPN1, PPFIA4, RGPD5, SLC30A1, SPTBN2, SRPX, TCF21, TCP1, TEC, TEK, TNFRSF10A, TNIP2, VAPA, VDAC2, WASL, XRCC2, ZEB1
Column: bt-30-1-98-supple2.xlsx-GO_BP-Unnamed_1525

Genes (38): ACBD6, BUB1B, CACNA1F, CACNA1G, CACNB2, CACNB3, CALR, CASP10, CBLB, CDHR1, CHRNA6, CSPP1, DRC7, DYNLT1, EIF2B5, GPRC5A, MIEN1, MLX, MUL1, NOG, NOLC1, NRP1, PDCL3, PER3, PLEKHF1, SLC25A33, SLC61A1, SOCS2, SRC, TCF12, TERT, TIMM50, TMEM258, TRAF7, TRIM8, VEGFA, WNT3A, XRCC5
Column: bt-30-1-98-supple2.xlsx-GO_BP-Unnamed_1526

Genes (38): ACTC1, ALMS1, AP3B2, ARHGAP10, ASPSCR1, BAIAP3, CACNB3, CASP10, CCNA2, DDI2, DLG5, FBXL15, GARNL3, GCM2, GGH, ING5, KLHL6, NAF1, NEK11, OTOP2, PEA15, PER2, PPFIA2, PRDX2, SLC30A3, SOAT2, SRF, STK24, SYNGAP1, TCF15, TEK, TFAP2A, UNC93B1, VIL1, WNT3A, YY1, ZFAND2A, ZFP36
Column: bt-30-1-98-supple2.xlsx-GO_BP-Unnamed_1527

Genes (38): ANP32A, BRAF, CALB1, CAMKK1, CARD14, CCNB1, CCNE1, CD84, CDK5R2, CFLAR, DAP3, DEFB126, FASTKD4, FZD5, GNPAT, LDLRAD4, MAP3K6, MARCO, MIEN1, NAA38, NCK2, NLRX1, PAX8, PPFIA1, RPS6KA5, SLC38A5, SQSTM1, STRADA, TCF20, TEAD1, TESK1, TFAP2B, TMBIM6, TRIM15, TRPV1, TUBAL3, VPS25, ZP3
Column: bt-30-1-98-supple2.xlsx-GO_BP-Unnamed_1528

Genes (35): AIMP1, ATP6V1F, BORA, BTG2, CACNA1S, CAMK2A, CAMK2D, CARD11, CHRFAM7A, COA8, CXCR4, DCUN1D5, FANK1, HYAL2, IL33, KAT2B, LRRK1, MAPKAP1, MGAM, NELFE, NOG, PGLYRP1, PROK1, RECK, SLC43A1, SLMAP, SOCS2, TCF21, TEAD4, TEP1, TFAP4, TIMELESS, TRIM21, VTN, YWHAG
Column: bt-30-1-98-supple2.xlsx-GO_BP-Unnamed_1529

Genes (37): ADAMTS12, AKT1S1, BCL10, CACNA2D1, CARD11, CD19, CDK5R1, CFLAR, CHRNA6, DERL1, DTD1, DYRK2, FCHSD1, FCRL2, FOXH1, FZD5, HM13, ITGB1BP1, KCNAB2, MAP9, MLX, MOGS, NCK2, NR2F2, RAB7A, RECK, RPS6KA5, SST, STK24, TEAD3, TFDP1, TNFSF18, UNC119, URI1, VWF, WDR59, YWHAH
Column: bt-30-1-98-supple2.xlsx-GO_BP-Unnamed_1530

Genes (38): ACSS1, ACVR1B, ALDH1A2, CACNB1, CALB2, CASP10, CYP4F2, DOT1L, ECRG4, HDAC3, KCNG4, LIMD1, LIN28A, MBD2, MBD4, MCMBP, MED14, MEGF10, METRN, MRPL57, NSMAF, NUMBL, PHF23, PIWIL1, RIPK1, SERPINB12, SLBP, SOCS3, SSTR4, TCP1, TEF, TERF1, TFDP2, TGFA, TLR10, WARS1, YIPF5, ZAP70
Column: bt-30-1-98-supple2.xlsx-GO_BP-Unnamed_1531

Genes (36): ABCC11, ADAM9, ASIC3, ATAD5, BICDL1, BIRC7, BTRC, CACNB2, CAD, CAMK2G, CCK, COA8, CUL3, EHMT1, KLF4, LMAN2L, LZTS2, MBD2, MIS12, NCK2, NELFE, NR1I2, OTULIN, PDCL3, RGN, STAT3, STBD1, SYVN1, TEAD1, TERF2, TGFB1, TNFSF18, TPST2, WAS, WDR46, ZFP36
Column: bt-30-1-98-supple2.xlsx-GO_BP-Unnamed_1532

Genes (36): APLN, ARFGAP2, ASH2L, BAIAP3, BIRC7, CACNB3, CARD11, CCKAR, CCND3, CCNP, CUL4A, CUL4B, GGCT, IMP4, JAGN1, KALRN, KCNB2, MOB3B, NDEL1, NMI, NUP37, PAGR1, PDLIM7, PGLYRP1, SHANK3, STAT5A, TEAD4, TERT, TGFB2, TNFRSF14, TPST1, TRIM56, TRIP11, TRPM8, WIPF1, ZNF16
Column: bt-30-1-98-supple2.xlsx-GO_BP-Unnamed_1533

Genes (37): APLN, ARHGAP28, ARHGEF7, CA2, CCND3, CDC73, CEP76, CUL3, CUL4A, DNER, DYRK3, EIF4H, ELOVL6, FIP1L1, FOXN1, H3C7, HMGN3, HNRNPLL, IL33, KALRN, MIDN, MTA1, MUL1, NABP2, NT5C1A, ORAI3, PAX8, PPFIA3, RASAL1, RIPK2, SHARPIN, ST8SIA4, STAT5B, TEAD3, TF, TFAM, TGFB3
Column: bt-30-1-98-supple2.xlsx-GO_BP-Unnamed_1534

Genes (37): ASPSCR1, CACNB4, CALCA, CAMLG, CD1A, CD9, CUL2, CUL3, DGAT2, DHX58, H1-10, HAP1, JADE1, LATS1, LEFTY2, MARS2, MIDN, MMGT1, MTMR1, MUL1, NSMAF, PARD6B, PIP4K2C, SECISBP2, SLC22A16, SNX27, STC1, SYVN1, TEF, TFAP2A, TFAP2B, TRIP4, UMODL1, VNN1, WNT10B, ZBTB16, ZPR1
Column: bt-30-1-98-supple2.xlsx-GO_BP-Unnamed_1535

Genes (37): ACCS, ALG8, APOL1, ARHGEF5, ATG9A, CASQ1, CCNE1, CCNJL, CDKL5, CNOT9, CUL1, CUL2, DDX18, DDX39B, GPR37L1, HAP1, IL1R2, KIRREL3, LHX2, LRRK1, MTMR2, SART1, SEH1L, SLC22A6, SRSF11, SYT8, TERT, TFAP2B, TFE3, TGFBR1, TNFRSF18, UNC93B1, VEZF1, WDR76, WNT3A, XPA, ZC3H8
Column: bt-30-1-98-supple2.xlsx-GO_BP-Unnamed_1536

Genes (36): ACTN3, ADGRG1, CACNA2D4, CAMP, CASR, CHMP6, CUL1, DNAJA3, DSN1, EIF2B4, FZD5, IL38, IRX3, KLF11, KMO, LIMD1, MCEE, METTL16, MLPH, MPZL1, NHERF4, PROK1, RAB1B, RNF112, STK10, SYT8, TADA2B, TBL1XR1, TFAM, TFAP2C, TFF1, TGFBR2, TMEM259, TNFRSF11A, TRPA1, XPC
Column: bt-30-1-98-supple2.xlsx-GO_BP-Unnamed_1537

Genes (37): ABHD1, ACVR1B, AIFM1, AIMP2, ANKRD53, ATP6V0E1, BRSK2, CACNG1, CARD11, CAV1, CPNE1, DERL1, EIF2B3, EPX, FTO, KLF11, KLF4, LACRT, LRP8, MYOCD, NHERF1, NKAP, PPP1R9B, PRR5L, RNF8, STX3, SYMPK, TEAD2, TFAP2A, TFAP4, TFF2, TGFBR3, TGM2, TNFRSF10B, TTBK1, WDR59, YWHAB
Column: bt-30-1-98-supple2.xlsx-GO_BP-Unnamed_1538

Genes (36): ACVRL1, ADIPOQ, BRSK2, CALCR, CAPZA1, CARD6, CASK, CAT, CD1B, EIF2B2, FOXH1, KDM2B, LACRT, LDLRAD4, LIN28A, MAP3K21, MUL1, NREP, OTULIN, PAX8, PDCD5, PLEKHF1, POFUT3, POGLUT2, PPP1R3B, RMI1, SEH1L, SLMAP, STX4, SUPT3H, TFAP2B, TFCP2, TFF3, THBS1, TNFRSF10A, UBA3
Column: bt-30-1-98-supple2.xlsx-GO_BP-Unnamed_1539

Genes (37): ADIPOR2, ARHGEF5, ATAD5, BSG, BTAF1, BTRC, CAPZA2, CAV3, CCNK, CD1C, CD28, CDC42BPA, CXCR4, EIF2B5, ELOVL6, GNPTAB, GPT2, HIP1R, KDM2B, LRRK1, MKKS, NR2F1, PHC3, PPP1R9B, PRDM6, RAB7A, RNF185, SEMA5A, SF1, SLC22A8, SLX4, SOCS3, TFAP2C, TFR2, THBS4, TSPO, USP38
Column: bt-30-1-98-supple2.xlsx-GO_BP-Unnamed_1540

Genes (37): BAG6, BAP1, BRSK2, BST1, CASR, CAT, CCNA2, CD80, CLTCL1, COPS2, COX5A, EXOC3L2, FASTKD3, FBXL18, FGF18, H2BC11, IFT20, IL17RC, KCNAB1, NDNF, NEURL1, NMI, NR2F2, OGT, PRKRIP1, PRR5L, SEMA3B, SPINK7, TFAP4, TFRC, THPO, THRA, TNFSF11, TNIP3, ZNF148, ZNF503, ZNF835
Column: bt-30-1-98-supple2.xlsx-GO_BP-Unnamed_1541

Genes (37): ABCC8, AHNAK, ALG12, ARHGEF5, BEX2, CACNA1H, CALCR, CALM1, CD1D, CD3E, DDX39B, HAVCR2, IQGAP1, MCU, METRN, MLIP, NLRX1, PAXBP1, PKD2L1, POFUT3, SCRN2, SEMA7A, SLC22A14, SLC25A12, SYNPO2L, TFCP2, TFDP1, TGFB1, THRB, THY1, TRIP11, TTBK1, USP32, USP9X, WNT3A, ZNF207, ZNHIT3
Column: bt-30-1-98-supple2.xlsx-GO_BP-Unnamed_1542

Genes (38): ADTRP, AFAP1L2, ATP6V1E2, B4GALT6, BST2, CAPZA1, CASP1, CD1E, CHAC1, CNOT8, DNALI1, FTO, GGNBP2, KAT6A, LNX1, MCU, MED21, NFKBID, NLRP12, NR2F1, NRP1, PARP10, PLCD4, SIGLEC10, SLC22A13, STC2, SYNPO2L, SYT7, TBL1Y, TFDP2, TGFBR3, THOC6, TIA1, TIAM1, TIMELESS, TMEM38A, VCPIP1, VTCN1
Column: bt-30-1-98-supple2.xlsx-GO_BP-Unnamed_1543

Genes (36): ADTRP, AIFM2, ASPSCR1, B4GALT5, CAPZA2, CAT, CD2, CD86, CLDN1, CPLANE2, DDX39B, EFTUD2, FOXH1, FYRD1, KCNK5, LDB2, MAP3K13, MIS12, NR2F2, NR4A3, PGLYRP1, POMGNT2, PRR5L, PYGO2, SPSB2, SYNGAP1, SYT7, TFE3, TGM2, TIAL1, TIE1, TTYH2, UQCC3, WLS, XCL2, ZNF322
Column: bt-30-1-98-supple2.xlsx-GO_BP-Unnamed_1544

Genes (37): ABCB11, ABHD14B, ADAMTS20, ARHGEF2, ARHGEF39, ATOH8, BTC, CALCR, CD3D, CDY1, CENPM, FBH1, FKRP, HAND1, IL33, IRX3, LIMD1, LIN28A, OGT, PEX16, PHOX2B, PICALM, PSCA, PSRC1, RIPOR1, SOCS2, TAOK2, TFDP1, TFR2, TH, TIAM1, TIMP2, TMEM109, TRIM41, TRMT10A, UNC119, ZNF703
Column: bt-30-1-98-supple2.xlsx-GO_BP-Unnamed_1545

Genes (36): ACOX2, AHNAK, ARRDC4, ATOH8, BHLHE41, CALM1, CCNP, CENPT, CFLAR, CNDP1, CPLANE2, CRACR2A, CREB3L1, DNAJA3, FA2H, FZD3, HPDL, MAIP1, MBD4, NCOA1, PPIG, PPM1D, RMI1, RSAD2, SFXN5, SLIT2, SYK, TBX18, TFDP2, TGFB1, TIMP1, TIMP3, TP53INP1, TSPO, USP8, WDR73
Column: bt-30-1-98-supple2.xlsx-GO_BP-Unnamed_1546

Genes (36): ABCC12, ACOX3, ACVR1, ACVR2A, AJUBA, CBR4, CD3E, CTC1, DDX39B, FBXO31, GPR65, HDAC3, IRS2, LHX2, MAEL, MBD2, MED23, NKAP, NOX5, PSCA, RERG, RGN, RNF128, TBX18, TBXT, TFE3, TGFB1I1, THRA, TIMP3, TLR2, TMEM38A, USP14, USP30, WWC2, ZC3H12A, ZRANB2
Column: bt-30-1-98-supple2.xlsx-GO_BP-Unnamed_1547

Genes (37): ADO, ALPK1, ATP6V0D1, BAP1, C1QBP, CALM1, CD2, CD3G, CD4, CDC73, CPNE6, DBF4B, FRMD5, GSDMD, H2BC21, HSD17B8, IFITM1, IKBKG, KCNK6, KCTD15, KLHL22, KSR1, LACRT, RIPOR1, SLC4A4, SNRNP40, TAC1, TCTN1, TFR2, TGFB2, THY1, TLR3, TNFSF8, TRIM52, USP2, USP8, WASF1
Column: bt-30-1-98-supple2.xlsx-GO_BP-Unnamed_1548

Genes (38): ABCG2, ACP4, AGBL4, B3GNT4, BMP15, CAPZB, CCK, CCNB3, CCND3, CREB3L1, DDX23, IL33R, LATS1, MAP3K19, MED17, MUL1, MYO19, NKAIN1, ORAI1, P2RX6, PARP9, PHLDB2, PIK3R3, RIC3, SLC35B4, STAM, SYNGR3, TACR2, TGFB1, TGFB3, TIAM1, TLE1, TLR4, TRPM8, VAMP8, VASH2, YBX3, ZC3H12A
Column: bt-30-1-98-supple2.xlsx-GO_BP-Unnamed_1549

Genes (37): ABCC3, ADAM17, AIFM1, CASP4, CBX4, CEP290, CHPF, DDX21, EHMT1, ELP1, FASTKD3, GSTO1, KAT2B, MED26, MUL1, NDNF, NHERF1, P2RX6, PHYKPL, PITPNM3, RGN, RGS5, RNF34, SCUBE1, SH3TC2, SOCS3, SPPL2A, STRADA, SYNGR2, TGFB1I1, TGFBR1, TLE3, TLR2, TNF, TSPYL5, UMODL1, ZC3H12A
Column: bt-30-1-98-supple2.xlsx-GO_BP-Unnamed_1550

Genes (35): ADIPOR2, ALPK1, AOPEP, API5, ATAD5, CARS2, CCNE1, CD247, CDK5R1, CDK5RAP3, DBF4B, DCTPP1, FAT4, HOMER1, IFITM1, JAM3, MAP4K3, MCPH1, MED27, MUS81, NMI, NRXN3, OTULIN, PARG, RAB33B, SCIN, SNX4, SPSB4, SYNGR1, TACR1, TGFB2, THBS1, TLR3, TLR4, TNFAIP3
Column: bt-30-1-98-supple2.xlsx-GO_BP-Unnamed_1551

Genes (37): ACTG1, ACVR2A, ADM2, AKAP6, AKIRIN1, CDK5RAP3, CUBN, DGKZ, DYNC2H1, ELL3, HGS, HYAL3, LDB1, LIPF, MACIR, MED7, MRPL24, MTA1, NEURL1, NUP214, PLAA, PLOD3, PPP1R15B, PRSS12, PXYLP1, RILP, RIPK1, SCIN, SH3TC2, SYNGR1, TACR3, TGFB3, THRA, TLR4, TNFRSF1A, TSLP, WDR77
Column: bt-30-1-98-supple2.xlsx-GO_BP-Unnamed_1552

Genes (36): APLN, ARHGEF2, ATG5, ATP6V0E1, CD4, CERS4, CNOT9, COG3, CRLF1, EIF2AK3, ITCH, KCNAB2, LGR5, MASTL, NAA50, NEURL1, NR2E1, NRXN1, PDGFD, PREX2, QKI, RHBDF2, RIOX1, SEMA5A, SNAP23, SYDE1, SYNDIG1, TBX1, TGFBR1, THRB, TNF, TOP1, TRAPPC6A, TSLP, ZDHHC14, ZNRF1
Column: bt-30-1-98-supple2.xlsx-GO_BP-Unnamed_1553

Genes (38): ACVR1, AJUBA, ATG4C, CCKBR, CD5, CDK5RAP3, CEP63, CNTN2, DDO, DOCK5, EEF1E1, FHL5, GALNT14, GKAP1, GPRC5A, HS6ST1, IPO4, KLF10, LIN28A, NDUFAF2, NKD1, PIAS1, PLA2G6, RGS9, RPS6KA5, RSAD2, RTP3, SCRT2, SLC25A27, SLC6A5, SMC3, TET1, THBS1, TMF1, TNFAIP3, TP53, UQCC3, VTCN1
Column: bt-30-1-98-supple2.xlsx-GO_BP-Unnamed_1554

Genes (37): C1QBP, CASP8, CBFA2T2, CD4, CD6, CDK10, CDK5RAP3, CIRSR, CYP4F2, DYNLRB2, EFL1, FZD3, HAND2, MFHAS1, MLIP, MPND, NDUFAF5, NR4A3, PDGFD, PIAS1, PPP1R2C, RANBP3, RASL10B, RP1L1, SCARB1, SLC22A16, SOCS3, SPHK1, TBX5, THRA, TNF, TNFRSF11A, TNKS2, TNNI3, TP73, VPS37B, YRDC
Column: bt-30-1-98-supple2.xlsx-GO_BP-Unnamed_1555

Genes (36): ACTN2, APOBEC3B, ARHGAP19, ATCAY, CAV1, DERL1, DGKI, DLG5, DYNLRB1, EPC1, FBXL20, FBXO31, KMO, LMO4, MAPKAPK2, MED20, MTDH, NKX2-1, NLRC5, NTN1, PIAS2, PSMF1, SHOC2, SKIC8, SQSTM1, SRD5A3, TBC1D17, TBXA2R, THRB, TNFAIP1, TPD52L1, TPT1, UCN2, ZFAND1, ZNF703, ZNF830
Column: bt-30-1-98-supple2.xlsx-GO_BP-Unnamed_1556

Genes (36): ALDH5A1, ATG4D, ATP6V1E2, C3, CALM2, CASK, CD8A, CEP70, CHST1, DOCK7, GALR2, HSP90B1, IL33, ITGB1BP1, KLF10, LRAT, MADD, MAP4K4, MCTP1, MTMR3, NLRP12, ONECUT2, PANK3, PKP4, RBM39, RNF135, SHOC2, SLC4A7, SLFN11, ST7, SYT12, TLE1, TNFAIP3, TRAPPC9, ZC3H12A, ZFAND1
Column: bt-30-1-98-supple2.xlsx-GO_BP-Unnamed_1557

Genes (37): AIMP2, ARHGAP39, C1QBP, CALM2, CARD11, CAV1, CD6, CD84, CENPO, ELL3, FGF23, GPR37L1, GRTP1, HTR3B, IKBKG, LONP2, MAGED1, MICALL2, MTMR2, NANOG, NLRP12, PIAS2, PICK1, PRDX6, PRKRA, REEP4, RPS6KA5, SLC45A3, SLC4A8, SYT12, TBX18, TLR2, TNFRSF1A, TRAF2, TRAF6, UBL7, UNK
Column: bt-30-1-98-supple2.xlsx-GO_BP-Unnamed_1558

Genes (37): ACTN3, APOL1, ATAT1, C3AR1, CALM2, CAV2, CCK, CLDN1, DGKZ, DIXDC1, FGF23, FSD1, GPR55, GSDMD, HAND2, IL33R, JAGN1, LITAF, LRRFIP1, MFHAS1, MICALL2, NKX2-1, PDGFD, PMPCB, PRKRA, PRR7, RAB11B, RAB34, SLC24A1, SRCIN1, TLR3, TNFRSF1B, TRAF6, USP14, USP45, WTAP, ZDHHC14
Column: bt-30-1-98-supple2.xlsx-GO_BP-Unnamed_1559

Genes (36): ADAM12, ARHGEF5, ATP6V1G1, AURKB, CAV3, CCNA2, CCT3, CD8B, CLMN, CREB3L1, CUL1, DDX39B, DEGS1, DRC2, ENC1, EXOC3L4, FGF23, FOSL1, GAL3ST4, GRHL2, MAPKAPK2, NCOR1, NDFIP1, NDUFAF2, ONECUT2, PER2, S1PR2, SHANK3, TBC1D10A, TBPL1, TLR1, TLR4, TOP2A, TP63, TRIM41, TRIO
Column: bt-30-1-98-supple2.xlsx-GO_BP-Unnamed_1560

Genes (37): ACVR2B, ATP5MF, ATRN, BTG1, CALM3, CAMK1, CBLL1, CCNA1, CD276, CD38, CD9, CREB3L1, CUL5, DOCK5, GALNT12, HPS6, HSD17B8, IMMP2L, KMO, MAPKAPK2, MMP23B, NCOR2, NDUFAF2, NR2E1, PRR7, RIPPLY1, RUNX2, SCRT2, SLC4A7, SLC5A6, TLR2, TP53, TPGS1, TRPC1, TRPC5, UNC5C, USP10
Column: bt-30-1-98-supple2.xlsx-GO_BP-Unnamed_1561

Genes (38): ACVR1B, AKR1C3, CACNA1I, CAV1, CCNB1, CDC73, CLEC3B, CRIPTO, CTR9, DTNBP1, DUSP16, ESX1, FOXN1, GPR37L1, IKBKG, KLF4, LRRFIP2, MTDH, MTMR4, MYOT, NDFIP1, NR1D1, PLPP1, PPCS, PRR5L, SEMA6D, SPX, SYDE1, TIFA, TLR3, TP53BP2, TRPC3, TRPC6, TTC21B, VAPA, VPS9D1, YARS1, ZFP91
Column: bt-30-1-98-supple2.xlsx-GO_BP-Unnamed_1562

Genes (37): ABCG1, ADAMTS20, APOL3, BCL10, BPIFB1, CACNA1H, CALCR, CALM3, CD14, CDK13, CLOCK, CORO7, CST7, FHIP1B, GPRASP3, LGI1, LIN28A, LYZL1, MTA2, NCOA1, NMI, PDXK, RAB11B, SAFB2, SCARB2, TAOK2, TEK, TLR4, TNF, TNFSF11, TP73, TRIM5, TRPC4, TSC1, USP8, ZDHHC11, ZFP91
Column: bt-30-1-98-supple2.xlsx-GO_BP-Unnamed_1563

Genes (37): ANKRD27, APOL3, ATP6V1F, CACNA1G, CACNA2D2, CAV1, CCNC, CD14, CD38, CD40, CPZ, DUSP16, HMGA2, IRS2, KMT2D, LATS1, MTMR4, NARS2, NOG, NR2E1, PLPP1, PRR5L, RGS8, RIC3, TADA2B, TAS1R2, TERT, TGS1, TMEM88, TNFRSF1A, TP63, TPD52L1, TPST1, TRIM46, TRPC5, TSC2, WLS
Column: bt-30-1-98-supple2.xlsx-GO_BP-Unnamed_1564

Genes (37): ACTN4, ACVR2B, AIMP1, ALG9, ALX1, BAG5, CASK, CBFA2T3, CBL, CCND2, CHRNA6, CLCA2, CNOT9, COPS3, DLGAP2, EFL1, GPR55, KL, LATS1, LMO4, MSC, NR2F2, NR4A3, NUP85, PLPP3, PRORP, RAB6C, SLC8B1, SOX13, TMSB4X, TNNI2, TPT1, TRPC6, TSG101, TTBK1, YEATS4, ZFP91
Column: bt-30-1-98-supple2.xlsx-GO_BP-Unnamed_1565

Genes (37): ADIPOQ, AFAP1L2, AGMAT, AKR7A2, ATP6V0D1, BECN1, C5, CALM1, CALR, CD19, CDK5R2, CHMP6, CREB5, DERL3, DLGAP1, DOCK7, HMGA2, HSP90B1, KIF20B, KLF4, NKD2, PLCH2, PUM1, RPS6KA5, RUNX3, SH3BP5L, SKAP1, SYNDIG1, TGFB1, TNF, TNP1, TRPM2, TSPOAP1, UXT, WNT3A, ZBP1, ZNF703
Column: bt-30-1-98-supple2.xlsx-GO_BP-Unnamed_1566

Genes (36): ACVR2B, AKR1C3, AQR, ARL6, CALR, CBFA2T2, CCND3, CD27, CD63, CD9, CDK2AP1, CNOT9, DNAH17, HMGN3, IER2, IL38, KCNK17, MAP7D3, MAPKAPK5, NPRL3, PEA15, PIAS1, RAB11B, SCARF1, SETD7, SOCS6, TGFB2, TNFAIP1, TNP2, TRAF1, TRIM46, TSHR, TTK, WLS, ZC3H12A, ZDHHC11
Column: bt-30-1-98-supple2.xlsx-GO_BP-Unnamed_1567

Paper: PMC8724844 (part 135 of 138)
